Paper: PMC12575269
Source: Rummagene, which extracts columns of genes from supplementary tables. Genes are given as human symbols even where the study used another organism, and not in the table's order.

Column: IJOG-2025-9783996.nxml-Table_1-Gene_symbol
Genes (16): CD44, CD74, CD9, CFH, CSDE1, DCN, EIF4B, MYOC, PDK4, PPP1R12A, RPS20, TMSB10, TNMD, VCAN, VIM, YBX1
